Paper: PMC4567134
Gene lists read by software from the paper's tables and supplementary files (Rummagene). Names were converted to human gene symbols, whatever the organism studied; row order is not kept.

Column: pone.0137995.s003.xls-matAnn_biolRepls_hkGeneNorm_qPC-Name
Caption: trend in gene expression changes could be observed in the analyzed genes and replicates (**S3 Table**)  Influence of freezing/thawing and storage at -80°C of PB samples on the gene expression signature of spiked-in NB cells.The file contains the log2 fold changes, p values and adjusted p values for multiple testing by the Benjamini-Hochberg method (q values) of all analyzed genes.(XLS)  Click here for additional data file
Genes (64): SDHB, RPL19, SFTPB, STEAP1, PDGFA, SMAD7, TMEM59L, CTNNBIP1, IGFBP5, FZD2, AQP5, FERMT1, GRM8, ALDOA, RPL11, ITGAL, PTCH1, IGFBP2, PGK1, APP, IGFBP6, VEGFA, MAP3K11, OLFM1, CRLF1, DKK1, ENHO, CYP27B1, GPNMB, TUBB3, S1PR3, MUC5B, ITGB4, FZD8, ACTA2, FHL2, DDR2, VDR, STEAP3, DLK2, CXCL1, DCLK1, DIO2, RXRB, GLI2, EPN3, BMP7, KLRG2, RXRA, AGER, ROCK2, IGFBP7, HHIP, PITX1, CTNND2, CSNK1G2, CSNK1E, SMAD6, CDKN2C, MAP1B, CDH3, SERPINF1, FZD6, SFTPC

Column: pone.0137995.s001.xls-matAnn_qPCR_timecourse_txt_biol-Name
Caption: all three time points. An overview of all altered genes is shown in the **S1 Table**  Influence of incubation at 4°C and room temperature (= transport) of PB samples on the expression signature of spiked-in NB cells.The file contains the log2 fold changes, p values and adjusted p values for multiple testing by the Benjamini-Hochberg method (q values) of all analyzed genes.(XLS)  Click here for additional data file
Genes (70): STEAP3, PTCH1, CRLF1, CYP24A1, VDR, ROCK2, DDR2, ACTA2, ITGA3, MUC5AC, PGK1, RXRG, CEBPA, RXRA, DCLK1, ALDOA, CTNND2, OLFM1, ACTG2, IGFBP2, EPN3, MUC5B, HHIP, BMP7, MAP3K11, CYP27A1, S1PR3, TMEM59L, ENHO, FZD2, AGER, MME, ITGAL, CPXM2, IGFBP6, CSNK1G2, GLI2, STEAP1, SMAD7, FZD8, CDKN2C, CYP27B1, SFTPD, CXCL1, ITGB4, APP, COMP, SMAD6, MAP1B, RPL19, IL6R, IGFBP5, RPL11, SERPINF1, VEGFA, RXRB, SFTPB, KLRG2, CA4, FHL2, SDHB, DLK2, PITX1, CTNNBIP1, PDGFA, KRT5, TUBB3, GRM8, FZD6, CSNK1E

Column: pone.0137995.s004.xls-matAnn_biolRepls_hkGeneNorm_Fik-Name
Caption: virtually no effect on the gene expression of neuroblastoma cells under conditions explained above (**S4 Table**)  Influence of density gradient separation and magnetic bead-based enrichment of NB cells on their gene expression.The file contains the log2 fold changes, p values and adjusted p values for multiple testing by the Benjamini-Hochberg method (q values) of all analyzed genes.(XLS)  Click here for additional data file
Genes (71): EPN3, DDR2, S1PR3, STEAP3, FZD2, CSNK1G2, TMEM59L, PTCH1, SFTPB, DLK2, RPL19, ENHO, MUC5AC, ROCK2, ALDOA, CYP27A1, CA4, STEAP1, ITGB4, DCLK1, IL6R, FERMT1, APP, GLI2, CDH3, OLFM1, RXRG, CSNK1E, AGER, PITX1, CRLF1, MAP1B, IGFBP7, CXCL1, KLRG2, BMP7, CXCL14, CDKN2C, CTNNBIP1, SFTPD, SMAD7, ITGA3, RPL11, SERPINF1, SDHB, HHIP, CEBPA, GRM8, RXRA, FHL2, RXRB, IGFBP2, IGFBP5, MAP3K11, CYP24A1, FZD6, COMP, SMAD6, FZD8, PDGFA, ITGAL, PGK1, MUC5B, GPNMB, MME, ACTA2, CTNND2, TUBB3, VEGFA, CYP27B1, IGFBP6
